Source: Rummagene, which extracts columns of genes from supplementary tables. Genes are given as human symbols even where the study used another organism, and not in the table's order.

Genes (2066): SNRPD2 HNRNPA2B1 ANXA2 BCCIP MSI2 STIP1 RANGAP1 ESD SUPT5H NUDCD2 YWHAH NDUFS8 CLIC1 FLOT1 TM9SF4 PSPC1 NENF CUTA MT-ND5 IARS1 CDK6 SNAP23 NUMA1 METAP2 SUB1 TECR HCFC1 PMPCA PLOD1 CFL1 ALDH18A1 HBZ NUP88 CHID1 SRSF1 COX15 NDUFB11 IFITM2 ADPRS SNW1 TPX2 RPN2 PXMP2 NUP62 PPP2R2A DDX19B MYL4 TMEM68 PPA1 PDLIM7 U2AF2 HARS1 NDUFS7 HDAC2 PDXK H2BC21 FDXR THOC3 SNX2 FAH RPLP1 EFTUD2 AHNAK ZMPSTE24 PSMD5 GNB1L UGP2 HSD17B4 PIGS EMC2 ZNF207 ATP6V1A KIF23 TKT HSPA5 RPS15A SH3GLB1 PGM2 ARL1 PNP SCARB2 UBXN4 PCMT1 CYRIB DNAJC7 COA3 SUN2 ATG3 PRKCA USP15 PRP4K PPP5C PPIL2 COPB1 RPS6KA3 MRPS31 DUT RRP1B ARID3A PLK1 GSS MPC2 SUPT16H SF3B5 TRMT112 NAPA KRT9 PRRC2A NAP1L4 NUDC TIMM22 GALNT2 PSMC6 DDX39A OSBPL8 RCL1 LPCAT3 PSMD9 COPG1 CCT8 NUP133 MAGEC1 CA8 LYN TUBA4A ACTN4 NUCLEOLIN SUMO2 PTGES3 AP1B1 DHX15 USP47 PRDX3 CARM1 MYH9 KDSR PGAM5 EEF1G UQCRQ DKC1 PTRH2 RPA3 PFDN2 DHCR24 STXBP2 AKR1C1 BZW2 NDUFB10 NRBP1 PHF6 TRNT1 DARS1 UCHL5 HK2 BROX EIF4G1 PSMD11 LYPLA1 SSBP3 UBTF CCNA2 EIF2S2 ADRM1 SLC43A3 IPO11 FLNB RBM25 PGRMC2 PDLIM5 FUS GOLPH3 H1-5 PPP6C THUMPD1 SFXN1 SRSF2 IMPDH2 LPCAT1 SLC25A5 PARP1 NCAPG BLVRA THOC6 ACBD3 STING1 KHSRP PSMC3 BSDC1 HM13 CFDP1 LMBR1 NUTF2 SMARCD2 FAM120A ARHGAP1 BCAP29 CTPS2 RPL38 RPL21 ILF2 ANXA4 RPS7 TMEM41A EWSR1 RSL1D1 RNPEP TXNRD1 SEC61A1 WDR75 PSMA1 TARS1 PDAP1 COX20 KRT8 MCM5 ACBD5 HSPA4L TTLL12 PSMB7 SSBP1 PFKL AP2S1 LASP1 XRCC6 PSMA6 KPNA2 H1-2 PSMB4 RPL19 PCBP1 CEPT1 SNX6 RPL18A TOMM20 LGALS8 PSMB2 RPL17 DNAJA1 RAC1 SLC25A33 ISOC2 DDX5 EIF5 UQCRC1 DNM1L DAP3 GALE SORD HMGB1 SPC24 GSTO1 RAC2 ADSS2 HPCAL1 SRRM2 SRRT BET1 ARPC3 PPIB PPM1G EIF4B TNPO3 TMEM33 ALG5 EEF1D PPIA RPL35 TOMM7 AIFM2 MRPS27 XRCC5 ARMC10 RHOG RPL35A RPL11 PSMB1 RPS28 TPM3 MRTO4 LAMTOR5 GLRX5 SLC25A44 RAB1B RPL7L1 EIF3CL TMED3 ABHD10 TLK2 TRIM25 THYN1 GFM1 PANK4 CHCHD3 COXFA4 EIF4H EEF1A1 CCNT1 SFPQ CRTAP MSH2 LRPPRC RFC2 CD53 CALU PELP1 MICOS13 TYMS RARS1 MKI67 FADS1 NUDT21 RRM2 IPO5 MRPL40 RAP1B HNRNPK DCTN3 IK ACAP2 P4HA1 SAP18 TPD52L2 CSE1L CTH IDI1 NDUFV3 MRPL44 PLAA DDX21 PABPN1 UBE2I CDKAL1 MTHFD1 RAB1A MRPL45 EIF3H BUD31 TCEA1 NFS1 TP53RK H1-3 JAGN1 OSBPL3 NDUFAF2 TIMM17A RALA SDF4 PCCA PIGT MARCHF5 FASTKD4 KHDRBS1 NUDT1 XRN2 DNAJA3 NHP2 NRAS RNPS1 DDX23 FN3KRP VRK1 NDUFS1 SNRNP40 RCN2 HBS1L HNRNPR CSDE1 TCERG1 CPSF3 EIF3B PSMD4 MPV17 THOC7 ENO1 CYB5A PRAME OTUD6B COPS2 EBNA1BP2 GOT2 TMCO1 KIF5B PEX16 TMEM126A AARS1 HPCA MVD MACROD1 DAD1 MYH10 ATP6V1B2 TMED5 HSPH1 APEX1 RPL7 NLN CLPTM1 SLC25A24 MRPS15 SEC62 ERP29 SLC25A42 KRR1 SLC27A2 GLRX3 SEH1L H2AZ2 ARF4 COPZ1 RPL24 RPN1 RPS14 NOP16 PRKAR2A MRPL15 GNB1 MTDH IDH2 VAMP8 NUP160 FSCN1 HSP90B1 CYCS RPL12 HNRNPA1 PTGR2 SRRM1 PGRMC1 DCD SDHB PLSCR1 ATP13A1 KPNA6 LAMTOR2 AKR7A2 MRPL32 EIF3E UBAC1 TRAP1 SMAP2 ACY1 FXR1 SMARCA4 GAPDH QPRT SRSF4 CLNS1A RPL6 HSPA4 MBLAC2 RDH14 EIF2B2 ARPC4 MRPS10 NUCB1 ASAH1 SF3B1 PSMD1 EIF3I ANP32B PAFAH1B1 PKLR VPS29 HEATR1 IDH1 NASP UBA52 SLC33A1 BTF3 NDUFB8 AKR1C2 MPDU1 REEP6 ACTR3 RAB11A SQLE TMEM38B PRKAG1 RPL27A ATP5PB BAG2 RFC3 ECI1 SEC23B MSN PSMD10 GCLM ACADVL PNISR MAP1B ACTL6A ATP2B4 OAT PKP3 PGK2 NUBP2 WARS1 QKI PABPC4 RALY GPI SBDS PRPF3 PGD BOP1 RPS16 ATIC RPS13 YWHAG CCT2 RPL31 DPAGT1 NCLN RPS21 NAE1 BCAP31 TMED2 EXOC2 RRP9 ESYT1 EIF2B3 ACOT9 TUBB2A RPS24 RTN2 TMED1 PPP1R8 PSMD7 SCARB1 HSPD1 EIF2AK2 AGTRAP RPL36 HTATSF1 NDUFA5 ADH5 PHGDH USP5 ACP1 H1-10 MTCH1 CAB39 ANXA5 FEN1 UBE2N CAPZB NPM1 PPP2CB SCO1 SLC16A1 G6PD RANBP1 SRSF3 CCT7 MTHFR PML SLC2A3 SCPEP1 RPL37A HMGN2 MECR DHRS7B BCAT1 GAGE2A KRT2 OXCT1 PLEC TMED10 ATP6V0D1 SSB RHOT1 DNAJB11 LUC7L3 SQSTM1 DECR1 PTBP1 PFAS GHITM SURF4 BLVRB SNRPB NDUFAF1 ANK1 PDCD4 RUVBL1 GLB1 PSMB3 PRKRA PREB PDLIM1 API5 NPEPPS MMS19 EMD CCNB1 RPS27 SRP68 PPIL4 RPS8 RAP2B RHOT2 TRAPPC3 RPS3A AKAP8L VMA12 FIP1L1 PRCP PGP ARL6IP4 YKT6 TOP2A MCM6 PRPS1 PGM3 SUCLA2 SRP14 HBB PLD3 MAVS APOE EIF4G2 NAPG FLOT2 ATP5IF1 YTHDF1 PFKP NDUFB7 CCDC47 USP9X DIABLO FUNDC1 CAST SNRPE RBM12B KTN1 ESYT2 PSMD12 CDV3 PIGK ACTN1 COMT RPP30 DAZAP1 NUP155 SEC31A PAFAH1B3 SYNCRIP VCP APRT SPCS1 POLR1G PMPCB HNRNPF LETM1 RUVBL2 NT5DC1 NUDT4 ARFGAP1 FKBP5 SCCPDH MLEC ANKLE2 EIF2B5 NDUFV1 DLAT NIPSNAP1 ALDH1A2 VKORC1L1 TMED4 NAA50 PPIL1 HSP90AA1 ARL8B GPD2 ABCF1 PFKFB4 TARDBP YWHAQ SERPINB9 TUBB ISOC1 SRSF6 MTCH2 CLIC4 PPP4R2 TMEM41B HADHB NUP37 LARS1 GNAI2 NMT1 NCSTN FDPS EIF3D RPS19 SEPTIN9 PIGU SRM EMC7 ERLIN1 CANX BSG PSIP1 RBBP4 HEXB KRT6B CHML ECHS1 VPS25 STOML2 NACA H2AX CCT3 HNRNPAB SEC11A PCID2 C1QBP FKBP4 RECQL MTHFD1L PPWD1 RNF121 PRDX1 ORC4 PDHB KRT14 MT-ND1 SAMSN1 HEBP1 KRT1 PICALM RBM17 ZC3H18 ACO2 NDUFA6 GDI1 CWC22 NAP1L1 SUCLG1 ALDH1B1 HRNR RDH13 HNRNPUL2 AARS2 SET UGGT1 AP2M1 CYB5B NOP2 BRIX1 SNRPD3 ARHGEF1 LYAR SND1 ABHD11 LARP7 IPO4 MRPS5 ARID1A RDX MATR3 LYPLA2 ETF1 DDX17 SNRPG SCAMP2 WDR77 HADHA SUGP2 STT3B RPL36A DFFA SYAP1 TUBA1A USP14 RPL18 MRPS22 ACADS TSFM CDC37 CCDC51 NSF CSTF3 THOC2 PRPF8 RPRD1B ZC3H4 ALG10 AGPAT1 TMEM109 MAGT1 RRP15 IKBIP GORASP2 SMU1 COX6B1 PRPF4 TXN HMGN1 MAPKAPK2 AK1 SLC25A12 ZNF326 CDK1 EXOSC6 ABCF3 TPR CBX5 AIMP1 QNG1 SF3A1 LCLAT1 RBBP7 DPM1 WDR1 GET3 OXSM MGST3 KIF11 AMFR ABHD12 SLC25A3 CSTB HNRNPU MRPL50 U2SURP NOP58 PCYOX1L TK1 XPO7 TAMM41 BCS1L CYC1 EPRS1 COIL COPS6 USP39 FASN NUP85 TMBIM1 ACTR1A ERP44 SART3 IQGAP1 MRPL37 MDH1 TXNL1 AIFM1 LAS1L ANP32E RDH11 CYBA LEMD2 SMARCC1 GET4 GART DDX6 HNRNPL MANF PPIG UFL1 GGH HMGCS1 OPA1 RAB5C MDH2 SKP1 FLAD1 COPS4 TNPO1 DNAJC1 SF3B3 APOOL EXOSC7 RPL10A YWHAB GALK1 NUP98 AIP PPA2 TGM2 TXNDC17 DRG2 CYB5R1 UBR5 APOO LSM2 XPO1 ACAT2 SERPINB6 STAG2 TOMM34 HMGB2 FLNA CTBP1 EIF2S3 IGF2BP3 MBD3 ZC3HAV1 MDC1 LRRC47 AHCY SPR ATP5PD SLC25A11 PDHX RPL32 TMEM70 EPB41 PTGES2 HPRT1 EXOSC9 PYCR1 IPO9 TMED9 JUP TFG HMGB3 NSDHL CAPRIN1 HSPB1 PPID EHD1 GNPAT GTF2F2 POLR2E ERH AHSA1 GSTK1 METAP1 AP2B1 USP48 GYPC ACO1 DDX19A CHERP FN3K ABCD3 SPTA1 ME2 H2BC18 CPOX TIMM10 NDUFS2 EPHX2 PPIF TIMM44 S100A11 COMTD1 ABCB8 RBM12 DAXX ERMP1 BYSL OTUB1 MAP1S H3-4 SMCHD1 GNPDA1 SPTLC1 GOT1 UFC1 COPB2 CLPP CLPTM1L TRIP6 PGK1 THOC5 SNRPA1 RPS9 UTP6 SPNS1 PDCD6IP PPP6R3 SF3A2 SCAF4 GRB2 SLC35A4 RCOR1 SUN1 SAE1 ATP5F1D NSUN2 NOP56 TRA2A ACAT1 FH EXOSC8 PKM GSPT1 RPL8 SCAMP3 MTX2 FKBP3 SCD WDR12 TMEM201 PSMC1 PABPC1 NEDD8 MAGED2 MSMO1 F2 COX4I1 DPP9 CDK11A CTBP2 H1-4 TUBB4B UFSP2 TMEM97 CAT IDH3B KRT5 COX7C ALYREF MYBBP1A RPL5 DYNC1I2 APEH TUBB6 FHL3 GCDH SLC35F2 GFPT1 P4HB SEC22B CNP HK1 PLOD3 EIF6 ATXN2L TCOF1 NDUFB3 AHCTF1 RPLP2 HYOU1 MEPCE SF3B2 XPO5 VTA1 HBE1 RNMT DCTN1 ARL6IP5 G3BP2 UBE2M C11orf58 RRAS2 CKB IBA57 SARNP ATP6V0A2 SFT2D2 ALG8 HSPA9 DCTN2 EPB41L2 HNRNPH3 SUPV3L1 PSMA5 KIF2A IARS2 MPC1 GLUD1 COPS7B DDRGK1 DBT SNX3 CLIC2 PTDSS1 PEX14 EIF4A3 MTFP1 MCFD2 DHX16 GNB4 MDN1 TMEM209 DNAJC19 OXA1L ITGB1 SERPINB1 PDCL3 RAB6A SDHA SMS SLC25A22 DPM3 GCAT ALDH2 MCTS1 GTPBP4 RRP12 EIF3K AGL ABCB6 XPOT DYNC1LI1 NBAS MAT2A KRT16 SRSF11 APMAP NDUFA9 SERINC1 EEF2 APOBEC3C DARS2 ANP32A SSR3 MOB1B DNM2 CDIPT TUBA1B CSNK2A1 TBL1X SMC3 PDK1 SRP72 RPS25 ADO ARPC1B SON MCCC2 STAT1 AK2 PTER EMC1 RIC8A KRT6A PAFAH1B2 GATAD2A ECI2 PSMD14 SRSF5 VCL TMX1 UBA2 NDUFA13 PRPF40A IMMT MAP2K2 CSNK2A2 CMAS EI24 PTCD3 DNAJC9 DBNL PDCD11 HDGF SAFB2 ANXA1 MRPL12 IGF2BP1 RPS23 YWHAE SLC39A7 NAA10 ATP5PO ROMO1 ACOT13 EIF3G HP1BP3 ARCN1 FECH CNDP2 CORO1B FKBP9 SLC25A20 PDS5A CAD DEK CKAP5 TMT1A CHD4 CENPV PDIA4 OGA HLA-E RHEB SRP54 EIF5A ACAA1 RPS6 LNPEP LMNB2 RRP1 HDDC2 CARS1 TSPO TAF15 RPS4X HSD17B10 EIF3F PCYT2 RO60 PUS1 PRKCB RTCA FLNC PNO1 NUP50 CTTN ACSS2 CISD1 PSMB5 ABCE1 POLR1C FAF2 TAGLN2 RPS6KA1 CAPN1 ASH2L CORO1C ATXN10 BAG6 WDR36 PRSS1 SLC25A13 ZC3H15 GTPBP1 HSDL2 ACSL1 NCBP1 ATP5F1A HADH MYL6 FAM50A HAT1 TMEM43 RPLP0 NUCB2 PSAP YIPF3 RAB5A MT-CO2 CS UBE2L3 EIF3C EIF2S1 YTHDF3 DNAJC11 HIBADH YWHAZ RHOA SLC25A32 CAP1 EIF4A1 PARK7 HNRNPC TMTC3 CNPY3 DPY19L3 TMUB1 SCP2 DDT PSME1 ELAVL1 EIF3A PTBP3 RPL10 IGF2BP2 DDOST MAPRE1 DLST ALB SEC63 POFUT1 FARSA LDHA RTN4IP1 ZC3H11A PHPT1 ADAMTS10 NGLY1 ATP2A3 TMEM205 LSM7 GLYR1 PPP2R5D CMBL SNAP29 NUP93 MOSPD2 CDC42 MAGEC2 RAB11FIP1 AIMP2 ABHD14B ILF3 MAD2L1 PSMA2 RPS15 WDR46 PYCR2 PUF60 PPT1 FTL PUM1 AKAP8 RPS10 SLC1A5 PELO ATP2A2 LCP1 FKBP8 PRCC PAIP1 C18orf32 TRAM1 ACIN1 OPA3 DCXR EZR RAN SCFD1 OXSR1 PRKCSH GSN ZNF787 RAE1 TUFM FADS3 ACACA TMX2 AK3 TIPRL POR NDUFA8 KDELR2 AP3D1 LRRC59 IPO7 PDCD6 PRPF6 CENPH RFC4 TPMT ATP6V1H RBM4B RNH1 CALR RAVER1 ETFA H2AC20 AKR1A1 SEPTIN11 PTGS1 NPLOC4 ZW10 RUSF1 EPS15 LMAN2 TALDO1 DYNLT1 NDUFV2 CAPZA1 PTPN23 CUL1 DHX9 GNAI3 REEP4 NT5DC2 CAND1 SPCS2 PGLS THRAP3 PRDX5 BRD3 TMEM160 PDCD5 RER1 VPS4A PCYOX1 GDI2 YBX1 GANAB KPNB1 RPF2 GLO1 NONO CRYZ LYPLAL1 PLIN3 FIS1 TBL3 MCM3 PRKAR2B GTF2I RBM10 SLC29A1 M6PR SMARCC2 BCAT2 SART1 SRI PPME1 MMAB LETMD1 COX5A STAM MRPS7 HNRNPM COPS8 TBCE LONP1 FUNDC2 RAB31 PES1 ETFB GLMN SMC2 CEBPZ RNASET2 MAP4 EIF2A DCTPP1 AP2A1 CAPN2 PDIA3 HMGCL PAF1 PRPS2 ABCF2 UQCRC2 LGALS1 EIF3M ACSL3 BID UNC45A DEGS1 EMC4 STRBP CLPX NDUFB4 COX5B NOC2L SLC25A19 VTN BPNT1 ABHD16A BAZ1B CCDC6 EIF4E SOD1 CCDC71L CAPG EMC10 ANO10 SOAT1 GBF1 RPL34 UBA1 PRKACG CPPED1 DDX41 PAICS DDX3X CTSD PITRM1 NDUFB6 FARSB TM9SF3 RPL13 NMNAT1 MAGEB1 KRT10 WDR82 SRPRB MRPS23 RBM4 LUC7L2 ACAD9 ACADM MAGEB2 LMNA MIF HSPA8 SEPTIN7 MAPK14 OGDH ALDOA ITPA ATAD3A MCM7 RPL23A TPI1 ADSL NUDCD1 ZRANB2 BZW1 SLC38A5 DDB1 NDUFS3 DDX42 RAB24 MAP2K1 CLINT1 ATP1B3 GLUL VAT1 ABCB10 SLC7A5 HINT1 PRDX4 SPTLC2 ANXA11 UQCRB LEMD3 CRKL GMPS SLC25A17 NOMO1 TNPO2 TRABD CBX1 ACSM3 ACTB MBOAT7 DHRS3 RCC1 HMGA1 NNT EEF1A2 LBR UBXN7 FAHD2A KRT19 NARS1 SLC25A1 CYP51A1 NQO2 TOMM40 NAT10 CERS2 SH3GL1 MTREX STIM1 RPL13A PSMD8 RPS11 ANXA7 UBLCP1 ECPAS VAPA SNRPA UQCRH RPS12 GPAA1 DPP3 MMUT ENDOD1 PFDN1 DHCR7 APOL2 ACTR2 COTL1 SULT1A1 CAMK2A PSMG1 CCT5 RAB8A RPL14 UMPS PDIA6 HDAC1 SAFB TUBB8 SSRP1 GRPEL1 NOL6 RCC2 KIFC1 TOMM22 EIF5B UAP1 NARF ALDH9A1 RPL22 APIP RBM39 DBN1 NDUFA10 TSEN15 SHMT2 TOR1A SLC3A2 PPM1F AGK TFAM CLPB HNRNPA3 MPP1 PC ECH1 HNRNPH1 SARS2 LARS2 CCT6A LSM4 TRA2B UBE2K MTA2 EIF4A2 SCAMP4 SDHC TCP1 VBP1 FDFT1 NDUFB9 RPL30 DLD PDHA1 COQ5 NDUFAF4 NHERF1 UBR4 GSTP1 TXNDC5 SACM1L COQ9 CHORDC1 VASP CPT1A UPF1 CLTA LMNB1 RAD50 STXBP3 RPL28 HNRNPUL1 MAPK1 PACSIN2 CNN2 NOLC1 PSMC5 PHB2 RAB10 RAB3IL1 LIG1 ALDH5A1 PRPF31 NIBAN2 PRMT5 F5 GAPVD1 BANF1 USO1 RAB13 RIF1 TPT1 PEBP1 AGPAT5 CPSF6 FTH1 GABARAPL2 ATP2C1 EEF1E1 RRM1 NCAPH TLN1 SLC25A6 NMD3 YIF1B EIF3J ZNF277 RAB2A TOP2B ADIPOR1 RPA1 HNRNPH2 MPHOSPH10 TOP1 REEP5 MCM2 RPL27 VAPB MRPL11 PCNA PHB1 GTF3C3 HSDL1 PRDX6 SEC24C DNAJC8 COPG2 MPV17L2 LSS SMC1A RPL9 CSTF2 GSR RAB18 NXF1 PNPT1 HIBCH ABCB7 PPP1CA PRKACA PRKDC NUP107 CD63 KRT18 EXOSC10 SNX5 NOMO2 PPIH F11R DDX46 COPA RTN4 TTC1 PSMC2 PFDN5 SLK MPST SEL1L NDUFS6 CPT2 EEF1B2 FOXRED1 UNC13D DSTN P4HA2 PSMA4 LSM6 CACYBP PSMD3 USP7 CLCC1 PSMD13 MAPRE2 CMPK1 FAM178B LARP1 PITHD1 ACAA2 STMN1 TPM4 NUP210 ARGLU1 TMPO SLC35B2 SPC25 ATP6V1E1 RPA2 BCL2L1 ATP5MG RAB35 QPCTL VIM CDC5L GGCT HUWE1 ADD1 DDAH2 EDC4 VPS26A SMARCE1 SLC25A4 MARCKSL1 GAR1 SLC25A10 PRRC1 UBXN1 PREP BMS1 RAD23B UFM1 NDUFA2 RBM28 DDX18 PRPSAP2 CTPS1 TMOD2 HSPE1 UROD COX7A2 RFC5 RTN3 TIMM17B TBCD RBMX SLC30A6 MT-ATP6 FTSJ3 TIMCC AAAS HSD17B11 RAD21 XAB2 TTC19 PA2G4 SLC25A21 SSR4 COPS5 CCT4 MCCC1 OSBP CPNE3 G3BP1 PPAT PRKAR1A MCM4 PDIA5 AGPS AHCYL1 EIF2B1 SDHD TXNRD2 BST2 SLC2A1 LAP3 S100A9 ICMT ANXA6 TBL2 PAK2 PBK GRHPR PRPF19 UBAP2L SSR1 HEMGN SERBP1 PTPN1 RPL15 GID8 SLIRP ST13 PSMB6 CPVL NANS HNRNPD RBM5 GALM ISYNA1 RPS18 SMARCA5 TRIP13 TLCD4 ACOX1 SEC13 CPSF7 MFN2 SLC25A40 DYNC1H1 PSME3 TRIM28 PPP2R1A RPS27A RPL29 CDK2 TMOD3 DPP7 SSX1 SLC30A9 ADAR VDAC1 SCRIB PSMA7 POLR2B MAGOH CNOT1 RPL3 RPS2 FERMT3 SRSF7 RPS3 HCCS TMX3 BCLAF1 CLTC FKBP2 UQCRFS1 HMBS PFN1 SORT1 MRPL46 STT3A ATP5F1C NAA15 NUCKS1 SPAG9 ACOT7 KIF2C DDX27 ACLY NQO1 ARPC2 ASPH MACROH2A1 PEX19 TSR1 PSMA3 MSH6 RPL4 SMC4 UBQLN1 DNAJB1 PPOX PSMD2 ALG1 SNX9 LARP4B THOC1 NDUFA7 CZIB TXNDC12 TUBA1C SRSF9 HTATIP2 VAMP3 GLOD4 SFXN4 GOLIM4 TRMT10C SYVN1 DNAJC5 PRDX2 CHCHD4 CTNNBL1 CIAPIN1 CDK5 DDX1 TIMM50 DRG1 SUCLG2 FUBP1 TDRKH FLG NAMPT PSAT1 LRRC57 TIMM23 HSP90AB1 IDH3A PSMD6 CSNK1A1 CD2AP PSMC4 PEF1 EIF3L NDC80 RPL7A NUP205 WDR5 KDM1A SYMPK GNL2 SIRT5 TSN BRD4 SAMM50 MTIF2 TOE1 REXO2 KARS1 LZTFL1 OCIAD1 HNRNPA0 PUS7 NUP214 RPL26 AASDHPPT TPP2 ERLIN2 CNPY2 DNAJA2 TMEM165 CELF1 PARL RAB27A PSME2 LTA4H ATL3 CSK OLA1 HEXA MRPL39 TMEM14C WDR3 TBCA AGPAT3 PITPNB PTMA SERPINH1 TPP1 GPR107 EMC8 CHMP4B SLC37A4 WDR43 TMEM214 RPL23 RPSA RAB7A RPS5 SNRNP70 BAG5 BCL2L13 RAB14 APOB THOP1 ATP5MF CYB5R3 NCKAP1 YARS1 MOV10 ARL2 ATP5F1B ENO2 STRAP COX6C BUB3 EPHX1 SF3A3 CDK5RAP3 FAM162A PCCB EMC3 XPNPEP1 BNIP1 H2AC25 LMAN1 SGTA GNL3 HSD17B12 CISD2 DCK LDHB PCBP2 VDAC3 VPS35 UBA3 MRPS9 DDX39B AFG3L2 ALDOC ADK DIAPH1 RPS20 VDAC2 FUBP3 VKORC1 SNRNP200 MAT2B SAR1A ACSL4 UBA6 NDUFA11 ARF3 ASNS TFRC HMOX2 ATP1A1 GYPA TSLIG3B MOGS FBL CUL4B EDF1 RANBP2 VAMP7 ARHGDIA
Column: SC-012-D1SC01360B-s004.xlsx-JQ-Unnamed_3

Genes (1841): PPIH TFAM BST2 HSPA9 TCEA1 DDX39B UQCRQ MAP1B PAICS ANXA11 PYCR2 NMNAT1 SIRT2 EIF3E RPL26 RFC3 CYB5R3 ARIH1 RPS24 CTTN MTHFD1L DNAJA1 GNG5 RPL38 MTDH MATR3 RFC2 HSP90AB1 CAPNS1 XRCC6 DDHD2 EIF3B RPL24 CCNA2 CPNE1 CANX DCXR RPL18A LUC7L2 COPS5 TRIP13 SFPQ EPS15 PGK1 BCLAF1 METAP1 AASDHPPT PFDN5 CAPN2 PPT1 COASY CPOX ACBD3 SF3B2 H2AC25 RIMOC1 COXFA4 GNL1 PSMD2 GEMIN4 STMN1 EXOSC7 PPIF CYB5B BUD31 GRB2 ATXN10 TSNAX SET SQLE RPL7A HSPE1 EIF4E CARS1 TES RPL27A EIF3L NPLOC4 VAPB OGDH LMNB2 RAN TMEM41B NCBP1 CPSF3 FASTKD4 BZW2 EIF3J RHOT2 LZTFL1 VCP PSMA5 KRT6A SOD1 CCT5 TALDO1 CAST ARMC6 MAVS SF3A1 F5 APEX1 NNT IFT25 SLC25A10 STT3B HAT1 MAP2K1 TOMM22 MYL4 ARL6IP4 RPF2 EIF2B3 HEMGN GNB4 UNC45A HSDL2 TAGLN2 RPS18 ANXA6 KRT18 NTPCR LSM7 PPIA CYCS RPRD1B KRT10 BTK CYP51A1 ETF1 DHRS11 RPS25 TSPO RPS3A PTCD3 PELP1 EXOC1 EZR RNMT NAT10 PRDX1 PMPCA RPL28 PSME1 GOT1 FKBP3 PLD3 RPS15A FXR1 STOML2 SLC25A40 SRSF4 STAT1 PRMT5 TGM2 PREB CBX5 RAD23B TNPO2 RUSF1 ACSS2 TPMT PHGDH TBL1XR1 TBL3 HMGN2 RPLP1 SERBP1 SQSTM1 FUBP1 UBA5 OXSR1 RIOK2 CSE1L OTUB1 ECHS1 HYOU1 XPOT CERS2 TPR GDI2 MDH2 ARHGDIA LYPLA1 STT3A WDR82 AHNAK CNBP PRSS1 GNAI3 PRDX6 RHOA SLC25A6 HADHB PSMG1 SDHB TBCA MBD3 EIF4A2 ADRM1 WDR5 MKRN2 NUDCD1 AARS1 IFITM2 ATP5F1C KRT8 PYCR1 PNISR PPA2 SCP2 EHD1 GNPDA1 RNF113A CDV3 HDGF PFKM TAF15 PDXK MCM4 HPCAL1 APOC1 ACLY RBM4 BCL2L13 RPL3 ENDOD1 MTCH2 CDC5L CAB39 DENR THOP1 AIMP2 PAFAH1B2 SURF4 HINT1 TMOD3 HBE1 RTCA HCFC1 ABCB7 FTSJ3 DDT PTPN2 NAP1L4 SPC25 PPP2R5D PDLIM5 RPL15 HNRNPR HNRNPU GANAB TPD52L2 SUCLG2 ATAD3A PDCD6IP H2BC18 SLC1A5 PARK7 ARHGEF1 TMEM43 CIAPIN1 PSMB7 ERAP1 SHMT2 MACROD1 RPL17 BYSL AHCY KIF5B ATP5F1D RHAG PSMD5 PDS5A FUS PHB2 TOMM20 CCDC47 ST13 TLK1 ARFIP2 BCCIP ACAT2 HSD17B12 SAR1A MAT2B FSCN1 EIF2B5 RPL37A EIF2S3 PSMA1 GAR1 VKORC1L1 RPL9 ACTBL2 KIFC1 PSMA3 HMGN1 RPS4X NUCKS1 CPT2 MT-ND5 EDF1 MICOS13 RBMX GRPEL1 PTMA ACADM VPS4A SMC1A PRRC2A ATL3 MRPS7 UBAP2L UBA2 PSMD9 KARS1 CTPS1 JUP EMC4 COPE TRA2B ARHGDIB PDHA1 XPO7 IDE ACSL3 RPS21 SYNCRIP FKBP8 ALDOC ALYREF P4HA1 P4HB CHCHD3 RPL10 KRT19 SNAP29 COX7A2 RDH14 RAVER1 SNRPD3 NCKAP1 TTC4 RAB1A USP48 RPS13 IRF2BP2 DHCR7 SUCLA2 FLNB FUBP3 COPS4 ACADVL UAP1 TM9SF3 ACAA1 VPS29 MPC2 RAC1 RPSA CDC42 HDAC2 CCDC71L STRAP PNPO VIM NUP85 SAMSN1 SARS2 RRAGC ZNF512 TIMM10 SGTA RAB3GAP1 ZC3H18 EXOSC9 ARL8B STX5 NDUFB9 STXBP2 ARFGAP1 SEC31A GTPBP4 NDUFS2 MOGS GYPA UBE2K EIF3F HSD17B10 RPS10 MTA2 APRT ARL1 SPC24 PRKRA DSP PTMS ATG3 NUDT21 SCCPDH CKAP5 PPP6C RPS27 PRRC1 SRPK1 ANXA7 PPM1G AP1G1 TPM4 ATP5PB TIMM44 ACOT7 PTRH2 TARDBP IMPA1 LSM4 SPTLC1 FLOT1 SLC16A1 RAB10 STIP1 TMOD2 ATP6V1H ACTR3 SMAP2 SNRPD2 SYMPK HNRNPM MIMS1 ERLIN2 DDX39A ASNS ANXA2 VPS25 CHID1 TTC1 DCAF7 TIMM50 YES1 SSBP3 PKN1 RELA ANO10 PTGS1 PSMB4 VAMP3 TTLL12 HSP90B1 TMEM70 HEXIM1 PEX19 SLC2A3 AGK RPS6KA1 TXNL1 RRP9 PSMD4 SLC25A3 HNRNPL TNPO3 FADS1 ARHGAP1 PHB1 PSMC1 SSB HMBS TXNDC12 MAD2L1 PRPSAP2 PRPF8 UQCRC2 ADH5 UBA6 GLRX3 VRK1 SH3GLB2 ACTN1 MAP2K2 G3BP2 NDUFAF2 PPA1 TOE1 GNB1L UBXN4 ENOPH1 RAE1 PSMD6 GLUL PDCD11 GMPS MRTO4 RAD50 CARM1 SLC43A3 F2 TFRC MARCKSL1 PRDX3 DRG1 RPL13 GRHPR TECR PABPN1 SARNP FLNC ARL2 MRPL50 SLK SNRPA EIF3H PREP NCALD SORD DAZAP1 EBNA1BP2 ACTG2 RAC3 IMMT TXNDC5 ATP5ME EIF2B2 PGK2 GSS G6PD ATIC NRAS RPS2 UBAC1 HSPA4 MTHFR TPP2 DNAJC19 PRKAR2B DYNC1LI1 ERP44 ALDOA TPP1 TUFM SSBP1 PRPF3 UGP2 ACSM3 NDUFS3 AHCYL1 TYMS RNF114 PXN SMARCA4 CCDC6 EI24 CCAR1 PYGL RNASET2 APMAP MSN RRS1 DNAJC7 OLA1 CWC15 RAB5C GART SMARCA5 PCCA HNRNPD USO1 RHOG SCARB2 VPS35 ECPAS MTCH1 RTN4 PRCC HEATR1 RPL23 HMGCS1 PPP2CB PAK2 SFXN1 EIF2S2 CTSC ARL6IP5 YBX1 VDAC2 CTNNBL1 EIF2S1 HNRNPUL1 WDR43 TPM3 AHSA1 FAF2 DDX1 DDX19B HSDL1 NDUFV1 RAB14 MYH10 CLINT1 TMPO GAPDH AURKB PFN1 TIMM9 RPN2 DDOST SCD PSMB6 RPL34 CCT4 BCAT2 SSX1 GNL3 BET1 REEP6 COPS3 ESYT1 BSDC1 H1-5 HSD17B11 SUGT1 UROS IDH1 RPLP0 NPEPPS LPCAT3 UBE2N DHPS MYH9 GBF1 TBK1 PSMD11 RARS1 PDIA6 SNAP23 FLAD1 RRM2 PSMD10 PANK4 PRDX5 NDUFA5 ANKMY2 SMS XRCC5 TCOF1 APOOL GSR CTSB WDR12 PPIB HNRNPA3 MAGEB2 CYRIB USP7 TRMT10C MSH6 BAG2 ARPC2 TSN EDC4 PMPCB COQ9 PSMB3 CHCHD4 NUCLEOLIN TCP1 CMAS SRP68 WDR3 ECI2 NUDC SSR4 TLCD4 FN3KRP GALE YWHAB OXA1L ATP5IF1 CNPY2 ADSL CPNE3 CELF1 HNRNPK SLC25A13 CPSF7 PTGR2 HMOX2 STIM1 COPA EPHX2 PCBP2 GSPT1 YWHAE MBOAT7 CTBP2 ALDH1A2 NQO2 ERH MAGOH NUCB1 DNAJC5 SRSF1 SNX2 PRPF19 RPS8 PPP1CA PFAS PEX14 CUL4B ANP32B RFC4 COX6C EEF1A2 NARF NGLY1 MACROH2A1 NDUFB10 IPO7 CEPT1 ASAH1 LYN DYNC1H1 PSMD14 KIF11 UQCRFS1 GINS1 MRPS15 CNN2 SCARB1 COMT PGAM5 PDCD4 TBL2 RPL4 NIT2 ABHD16A SDHD HSP90AA1 CLPTM1L SNX3 KRT2 KRT5 SSR1 LARP1 AGTRAP RPS16 NHLRC2 CCNB1 PPIL1 GALNT2 AKR1C2 OGA ETFB ADI1 DUT RBBP4 DCK LMAN2 RECQL CISD1 RPN1 SLC25A22 EIF3D HBZ DIABLO GLYR1 TMX1 DDRGK1 EEF1D EIF3G LGALS1 UBE2I PCBD1 SCO1 RPL5 TRAPPC3 UFL1 PGLS PPID ABI1 GSTP1 A2M SRP19 RBM39 UQCRH KPNA2 PSMD12 NUP93 AP2M1 GEMIN5 ENO1 SNX9 CORO1B VBP1 TUBB EBP PAIP1 LETM1 DDX6 U2SURP PARP1 RHOXF2B CLIC1 SEPHS1 SNRNP40 SRP14 FEN1 LMNB1 CSNK1A1 EIF4G1 TMUB1 CLPP AGPS CCT7 RPS6KA3 PITPNB CSK YWHAQ RALA TM9SF4 PCID2 TMEM97 RPL14 SRSF2 PITHD1 CUL2 DCTPP1 LARS1 PEBP1 H1-4 EEF1B2 SEC61A1 RAB7A VASP C9orf78 QPRT EEF1A1 SUB1 PDIA3 EIF4A3 SEPTIN9 DDAH2 RNPEP RUVBL2 RPL23A DCD ITGB1 LRPPRC ARF3 TIA1 CAPZA2 TOP1 IGF2BP2 FBL ATP6V1B2 TWF2 ARFGAP2 DPM3 UBE2L3 CRKL CCT3 CIRBP XPNPEP1 NUMA1 AIMP1 XRN2 PRPF4 FASN UQCRB RANBP1 AK1 CPSF6 NMD3 IARS2 AP3M1 PRKCA RPS12 TUBA1C EEF1E1 SRRM1 BLMH PGM2 UBFD1 PPP2R2A PDLIM1 EPHX1 NUP155 ATP6V1E1 VAT1 DCTD PC LDHA KRT14 KLC1 PPME1 ACIN1 ECI1 SUPT16H RPS28 HNRNPH2 GTPBP1 TOMM34 NASP PSMA2 EIF3M PCBP1 BCAT1 DHX15 HIBADH PGD ATXN2L BAG6 PRKCSH FLOT2 DNAJC11 ACOX1 CACYBP SLC25A21 USP15 NPM1 NHERF1 SCAMP2 TXNDC17 SULT1A1 GDI1 RPS14 APOBEC3C MYL6 AAAS DBNL MRPL46 CAND1 HM13 GGCT RHEB RRP1 PPP1R8 DNAJB1 PSMD1 SNRPG UCHL5 RPL35A UBXN7 STING1 MT-ND4 NSF CS ANXA1 NANS CMPK1 HK2 TMX3 TRAFD1 FTL AKR7A2 BZW1 HNRNPA1 SERPINH1 PGRMC2 PSPC1 ACAD9 NUDT1 UBE2M DNM1L PDHB ACP1 DLD PA2G4 TACC3 CYC1 COX5B VAPA NOC2L PSMC5 TSG101 CTPS2 DAD1 DEK NSUN2 KIF2C BRD4 LBR STK24 BSG YOD1 SRSF3 EWSR1 DDX5 SRRT AIFM1 TIMM23 MTFP1 XPO5 RPS7 FAM162A NDUFB3 FDFT1 RPLP2 TMEM214 GNB2 NOP58 PTPN11 DCUN1D1 WDR77 PIN4 PUF60 PRKACA IDH3A SLC35B2 NARS1 CBFB TMEM41A RPL31 CLNS1A PTGES2 CLIC4 PNP ISYNA1 EIF2D PSMB5 CLIC2 CD2AP RPL8 HGS SART3 TOMM40 H1-3 CAPG LIG1 MRPL12 ERP29 AP2B1 NDUFS8 GSTO1 SEC24C GPD2 DPP3 ATP1B3 CLTB TSR1 PABPC4 BABAM1 SEC62 LYPLAL1 CDK5RAP3 RAB6B XIRP2 RPL6 MRPS23 ATP5F1A PHPT1 EIF3CL MCM7 RTN3 GSTK1 TXNRD2 HADHA FARSA FADS3 MTREX CDK1 SAE1 NDUFA8 THOC3 CTH PPAT TUBB6 C11orf58 RAB6A KHSRP APOO KHDRBS1 ABCB6 COX4I1 WDR1 EIF4A1 SLC25A4 C1QBP UBQLN2 KRT16 NLN FKBP5 ACTB TBCD VTN RPS27A TPT1 DDX46 CMBL FKBP4 PDHX RPL36 RALY REXO2 PSAP SMARCC1 RAB5B ZC3HC1 SNX5 M6PR GFPT1 CSNK2B RAB4A FLNA DDX3X TUBA1A VAMP7 COTL1 UBXN1 STX7 EIF3I MCTS1 BANF1 KDM1A PES1 PELO ABCE1 PLIN3 TIMM17A EIF2A BID MRPS27 ARRB1 PPIE PRKAA1 GET3 TMT1A STAT5B SBDS QKI PCNP MT-CO2 SEC63 EIF5A OCIAD1 NQO1 ACAT1 CORO1C EIF6 ATP1A1 FN3K TNPO1 CLCC1 CYB5R1 FH SRSF11 REEP5 GALM SAMM50 VPS26A TMCO1 RAP2B EIF4H COPZ1 SIRT5 AKR1A1 PSMA6 CNDP2 SRM IPO9 HSPB1 ASH2L SSRP1 SF3B3 CKB DNAJC9 COA6 RAD23A IPO5 RBM28 RPL27 RPAP3 GNAI2 SNX1 ZMPSTE24 POR DCTN2 COPG1 H1-10 SEC11A CHMP5 CLTC EIF5 PML PRKDC SERPINB6 DKC1 YKT6 ATP5PD RCC1 MAGEC1 EIF3C MSI2 RPS20 HNRNPH1 TIMCC SUN1 FDXR HARS1 SRSF9 SND1 ADAR PCNA ELP6 PSME2 EIF4B HNRNPH3 PPIG RCC2 KRT1 RDH11 CUTA FARSB MRPS31 DARS1 OXCT1 LMAN1 H2AZ2 AK2 CAT RPL21 HNRNPF MOB1B SRP54 PSMC2 SNRPF LYPLA2 TXNRD1 PAFAH1B3 MLEC HEXB RPS9 SERPINB9 SLC7A5 ZC3H15 PPOX ACTR2 LSS API5 PGRMC1 RAB18 RNASEH2A LSM2 SNW1 HDAC1 TKT CHERP RAP1B DFFA AGPAT1 CNP ALDH18A1 MTX2 DNAJA2 PCYOX1L PPP1R2 VKORC1 APOB GFM1 SMARCC2 AFG3L2 SSR3 ILF3 CETN2 CDK2 RPL32 ISOC1 PCYOX1 PRPF6 SACM1L RPS5 SAP18 DDX21 S100A11 FTH1 SEC23B CSTF2 YWHAZ UBA1 GTSF1 PSMA4 RAB35 ITPA HEXA JAGN1 ABHD14B SERPINB1 SRI IARS1 NAA10 FAHD2A H3-4 TRMT112 PDCD5 PSMD3 SRRM2 MGST3 DCTN1 KRT74 HSPA8 CTNND1 BCAP31 FIS1 NSFL1C TARS1 BPNT1 EIF3A PFDN1 TXN SPR NTMT1 OPA1 ARID3A LASP1 SLC39A7 MRPL32 RPL19 PAAF1 SCYL1 CSNK2A1 RPS6 HMGCL EIF4G2 SLC3A2 PSMD13 PSME3 PFKP TUBB2A GSTM2 RPL13A SLC35A4 PABPC1 TMEM164 STK4 TMEM109 HSPD1 MAGT1 LDHB PTPN1 HTATSF1 DLST ATP2A2 CLPTM1 TIPRL SNRNP200 MEPCE COX6B1 LEMD2 THRAP3 RPL22 CAPN1 COX15 TOP2A SREK1 PAFAH1B1 TMED4 NAPG ZRANB2 ARF4 RBM12 RPL7 DSTN RSL1D1 ADSS2 BRIX1 RPA1 DIAPH1 CZIB SEC13 HIBCH RAB2A APOL2 ALB RPS23 MCCC2 VCL ERMP1 DHX9 TMEM205 HCCS RIC8A GATAD2A CSTB KRT9 PKLR DDB1 FDPS RO60 PGM3 RPL10A RPL30 GOLPH3 NAMPT SNRPB PPP2R1A SUPV3L1 ACY1 MT-ND1 SH3BGRL3 RHOC SEC23A IMPDH2 SMC3 SLC37A4 RPL36A RAB5A UROD H2AC20 POMP PHF6 PBK MCM5 NUDT4 RBM25 TUBB4B NUCB2 ANP32E RAB27A MSH2 RPL37 GLMN SCAMP3 CCT6A UBLCP1 RPS11 RPL11 RUVBL1 LUC7L3 DDX18 TRAM1 CALU PRPS2 WARS1 NRBP1 PSMC3 NAE1 HSD17B4 PSMD8 ME2 PFKL RAB1B SCFD1 PCYT2 PDCD6 HNRNPC NDUFB6 ATP6V1G1 HP1BP3 TK1 GPI HNRNPA2B1 GTF2A1 MAT2A SRP72 CSTF3 ZNF622 GLUD1 ARPC3 METAP2 PPP5C CFL1 PTRHD1 HSPA4L ZYX CFAP298 MPDU1 SF1 TMEM33 BUB3 YWHAH PSAT1 CA8 KPNA4 CD53 TMED9 HADH ILF2 CLTA WDHD1 RDH13 ACTL6A PRDX2 RBBP7 CTBP1 PEF1 DECR1 MDH1 BLVRB NUTF2 ALDH2 CDK5 ANP32A NOLC1 LMBRD2 SLC29A1 SRSF7 ACTN4 LYAR ABCB10 SF3A2 SDHA CCT8 NAA15 COPB2 PPM1F LCP1 PRKCB USP5 ESD XPO1 APEH FERMT3 DDX42 ANXA5 NDUFV2 COPS2 PDAP1 AP2A1 TMED2 PDIA4 SNRPA1 VAMP8 AIP RPS19 IDH2 KPNA6 EEF2 CBX1 DNAJC8 NAA50 LAP3 MCM6 ALDH1B1 ENO2 HPRT1 PRDX4 GET4 RER1 LONP1 ETFA SF3B5 SNRNP70 IGF2BP3 PKM RPA2 EEF1G CFDP1 GNL2 ACAP2 RPL12 ATP5MG IDH3B APOE TIMM17B ADD1 SUCLG1 PITRM1 RRM1 GORASP2 LTA4H MCM2 CDK9 LRRC59 UBQLN4 TPI1 SLC25A5 RAB3IL1 INPP5B CPPED1 GCLM RANGAP1 GPD1L HNRNPAB MMAB VTA1 CTSD DUSP9 SKP1 RRAS2 PXMP2 DLAT HBD SPAG9 FUNDC2 GLOD4 EIF2B4 PCCB SPCS2 KDM3B H2BC13 AK3 PNPT1 CHORDC1 IQGAP1 NDUFB11 EPRS1 MCCC1 U2AF2 EFTUD2 ERLIN1 COPB1 MAPRE1 PSMD7 ALDH9A1 ASPSCR1 F11R PSMB1 SNX6 COPS6 H2BC21 SDHC NDUFS7 GGPS1 HMGB1 NUDT5 ESYT2 OAT TFG ARMC10 EMD PRPF31 MAGED2 UQCRC1 SNRPB2 CISD2 G3BP1 RCN2 BLVRA YTHDF2 PSME3IP1 POLDIP2 YARS1 EMG1 PDIA5 MAP4 MAPK9 GALK1 NIPSNAP1 RPS15 MSMO1 USP14 KPNB1 RCOR1 NCLN USP9X SLC25A19 MCM3 MT-ATP6 CYB5A CLPB TDP2 PSMB2 NDUFA13 COPG2 SMC2 APIP TLN1 YTHDF1 CALR FECH EIF2B1 NOP56 HSPH1 ACTR1A GLRX5 BCAP29 MYBBP1A USP47 ABCF1 TUBA4A HMGB3 NUB1 NECAP2 NT5DC1 UNC13D SURF6 CRYZ UPF1 SLC25A11 CCT2 HK1 IDI1 RPS3 PRPF40A QNG1 HBS1L ARCN1 MIF TMED10 KDELR2 NDUFS1 TRIP6 MTHFD1 FAM114A2 PSMC6 PPM1B DYNC1I2 SLC2A1 THUMPD1 HNRNPA0 CSDE1 PRKAR2A EIF3K ZW10 ATP5F1B TPX2 PTGES3 HMGB2 BROX ADK MAPRE2 SEC22B CAP1 PAK4 NMT1 CUL1 PSIP1 PIN1 BCS1L DCTN4 LMNA COPS7B VDAC1 AGPAT3 UBTF NAP1L1 EPB41 RNH1 MVD SAFB ACOT9 TBCE IPO4 ATP6V1C1 CAD GOT2 SMCHD1 USP39 SF3B1 GNAS MMS19 SRPRB DBN1 TMEM126A GYPC SAAL1 SLC25A20 PACSIN2 DNM2 THYN1 RPL29 IGF2BP1 CHD4 TRAP1 LRRC47 FKBP2 PSMC4 ELAVL1 HSPA5 HMGA1 ARPC4 SMU1 UBR4 ECH1 SLC25A1 SYAP1 GLO1 ACO2 SYNGR2 RPL18 VDAC3 TCERG1 CDK6 HNRNPUL2 RPA3 LSM6 ATP5PO CSNK2A2 TMEM14C SH3GL1 MPST PRKAG1 GTF2I PFDN2 HRNR NSDHL SLC25A24 RAB11A GHITM RFC5 NUP210 DPM1 NHP2 GAPVD1 NAPA RRP15 CAPZA1 DCTN3 SEPTIN11 H1-2 MRPL40 ABCF2 EIF5B OSBP NDUFA6 PSMA7 STAM LRRC57 CHMP4B NDUFA9 ATP6V0D1 PICALM CDC37 MAPK1 LAMTOR1 ACACA FAH COX5A MAPKAPK2 SF3A3 CAPZB YWHAG RAB24 MTHFD2 RPL35 NOP2 GPR107 ATP6V1A TRIM25 MPP1 NONO NENF SRSF5 NACA TRIM28 NUDCD2 ARPC1B NUP205 PCMT1 PTBP1 SEPTIN7 DDX17
Column: SC-012-D1SC01360B-s004.xlsx-St-Unnamed_3

Paper: PMC8188597 (part 1 of 2)
